Gene lists read by software from the paper's tables and supplementary files (Rummagene). Names were converted to human gene symbols, whatever the organism studied; row order is not kept.

Genes (7): TJP1, IL18, MUC2, IL6, GAPDH, KLF4, CCL2
Column: 41598_2021_Article_70.nxml--Gene
Caption: Fast Real-Time PCR System (Applied Biosystems). Relative amounts of mRNA were calculated using the **2**  Primers used in the real-time PCR assaysTNF-αForwardReverseIL-1βIL-6IL18IL-17aCCL2MUC2KLF4ZO-1GAPDH

Paper: PMC8531128
